Paper: PMC11065314
Gene lists read by software from the paper's tables and supplementary files (Rummagene). Names were converted to human gene symbols, whatever the organism studied; row order is not kept.

Column: pone.0300254.s001.xlsx-Sheet1-Well_ID
Genes (10): F7, ATP5PF, C3, CD80, PLEKHM1, C6, C7, F2, F3, C2
